Paper: PMC7414858 (part 15 of 15)
Gene lists read by software from the paper's tables and supplementary files (Rummagene). Names were converted to human gene symbols, whatever the organism studied; row order is not kept.

Column: 41467_2020_17405_MOESM6_ESM.xlsx-Gene_BN_global_KDs-Unnamed_1
Caption: The GCN was comprised of 24,865 genes and 29 modules (Fig. 1b, Supplementary Data **3**)  Supplementary Data 3
Genes (374): ACAA2, ACACB, ACADSB, ACBD7, ACSL3, ADAR, ADCY9, ADD3, ADH5, AFF4, AHCTF1, AHNAK, ALDOA, ALOX5, ANK2, AP2A2, AP2B1, AP2M1, APBA2, APBB1, ARF1, ARHGAP35, ARHGAP44, ARHGDIA, ARHGEF1, ARHGEF11, ARHGEF12, ASL, ATCAY, ATF4, ATL3, ATP1A1, ATP1A3, ATP2B2, ATP6V0E2, ATPSCKMT, B4GALNT1, BEGAIN, BEX3, BEX4, BMPR1B, BNIP2, BPTF, BRSK1, CACNB1, CALM2, CAMK2B, CARD8, CBFB, CBX5, CCDC7, CCDC88A, CDK2AP1, CERS2, CES2, CFL2, CGREF1, CHORDC1, CHRNB2, CLSTN1, CLSTN3, CLTC, CMPK1, CMTM4, CNN3, COPG2, CPNE3, CPOX, CREBBP, CRMP1, CSNK1A1, CYBRD1, CYCS, CYFIP2, CYP51A1, DAG1, DCN, DGKE, DGKQ, DGKZ, DNAJA1, DNM1, DOCK2, DOCK3, DVL1, EBNA1BP2, EHD3, EIF1AX, EIF2S1, EIF3E, EIF4A2, EIF4H, EIF5, ENPP2, EP300, EPB41L1, EPCIP, EPM2A, EPS8, ERBB3, ESCO1, FAM131B, FCGR1A, FCGR3A, FGF2, FIBP, FLNA, FMR1, FNDC3A, FOXN3, FOXO1, FXR1, FZR1, GABBR2, GALNT1, GLUD1, GLYCTK, GMPPB, GMPS, GNAQ, GPI, GPR162, GPSM2, GRAMD1B, GRK2, GRM5, GSPT1, GUCY1B1, H6PD, HCK, HEATR5A, HECW1, HIBCH, HNRNPUL2, HSD11B1L, HSDL2, HSPA4, ICAM5, IDH3B, ILRUN, IMPA1, IMPDH1, INPP5D, INPP5E, INPPL1, IQGAP1, IRAK3, ITGB1, ITGB8, JAK3, JMJD7-PLA2G4B, KAT2B, KCNA2, KCNA6, KCNB1, KCNN2, KIF3A, KIF3C, KMT2D, LAMA5, LAMB2, LIMK2, LIMS1, LIX1, LPCAT2, LRP6, LRTM2, LUZP1, MADD, MAGED1, MAP1LC3A, MAP2K4, MAP3K11, MAP3K7, MAPK12, MAPK8IP3, MAPK9, MAPRE3, MARF1, MAT2B, MATK, MAVS, MDH1, MED13, MEF2D, MGAT3, MLIP, MLLT3, MRPS6, MSANTD4, MTMR6, MTMR7, MTR, MYL12A, MYO6, NAPA, NARS1, NBEAL1, NCOR1, NDUFA11, NDUFA13, NDUFA2, NDUFV1, NEDD1, NEMF, NFATC4, NFIA, NME1, NME1-NME2, NMNAT2, NMT1, NOXA1, NPNT, NR1D2, NRN1, NUP133, OSMR, OXCT1, P4HTM, PAFAH1B1, PAK1, PAPOLA, PAQR3, PAQR8, PCSK1, PDE1B, PDE1C, PDGFRB, PDHA1, PDHX, PDLIM5, PDS5A, PELI3, PGAM1, PI4KA, PIK3C3, PIK3CA, PIK3CB, PIK3R2, PIN1, PIP4K2A, PIP5K1C, PKM, PKN2, PLCB1, PLCB3, PLCD3, PLCE1, PLOD1, PLXNA2, PLXNA4, PLXNB1, PLXNB2, PLXNB3, PMM2, PNMA3, POLG, PPEF1, PPIP5K2, PPP1CB, PPP1CC, PPP2R1A, PPP2R5E, PPP3CB, PPP3R1, PRDX5, PREX1, PRKAA2, PRKACB, PRKAR1B, PRMT8, PSMC5, PTPRN, PTS, PYCR3, RANBP2, RAPGEF3, RARS1, RELA, REST, RFTN2, RGS2, RHOA, RICTOR, RMND5A, RNPS1, ROCK1, RPTOR, RRM1, RUNX1T1, RUSF1, S100B, SCAMP5, SCP2, SEC23A, SENP6, SEPTIN3, SETD3, SEZ6L2, SGK2, SGMS2, SHOC2, SHROOM2, SLC12A5, SLC1A6, SLC25A3, SLC35F5, SLC66A2, SLC6A17, SLC7A11, SMAD4, SMAD5, SMG5, SMIM10L2B, SNX27, SOCS3, SOCS4, SOS1, SOS2, SOWAHB, SPAG16, SPR, SRC, SRGAP3, ST3GAL2, STAT3, STAT4, STX1A, STX1B, STXBP1, SYNJ1, SYT5, TANC2, TBL1XR1, TCP11L1, TEAD1, THAP2, THY1, TJP1, TLN1, TLN2, TLR4, TMEM123, TMEM25, TMEM47, TNFRSF1A, TOP1, TPI1, TRAF3, TRPS1, TSC2, TXN, TYK2, UBE2V1, UGT8, UNC5A, UNC80, UPF1, UQCR11, USP5, VGF, VPS16, VWA8, WAC, WDR37, XPO1, YAP1, YBX3, YWHAB, YWHAZ, ZBED6, ZC3H11A, ZHX1, ZNF710

Column: 41467_2020_17405_MOESM6_ESM.xlsx-Protein_BN_global_KDs-List_of_the_global_KDs_for_the_protein_BN
Caption: The GCN was comprised of 24,865 genes and 29 modules (Fig. 1b, Supplementary Data **3**)  Supplementary Data 3
Genes (118): ALDH5A1, ALDOA, ANK2, ANXA2, ANXA5, AP2A1, AP2A2, AP2B1, ATL1, ATP1A1, ATP1A3, ATP2A2, ATP5F1A, ATP5F1B, ATP6V0A1, ATP6V1A, ATP6V1B2, ATP8A1, BASP1, CADPS, CAMK2B, CAP2, CBR1, CCT5, CD44, CLTC, CNP, CRYAB, CTBP1, CTTN, DLD, DLG4, DMTN, DMXL2, DNM1, DNM1L, DPP6, DPYSL2, DYNC1H1, DYNC1I1, EEF1A1, EPB41L3, FKBP4, FLNA, GAP43, GFAP, GJA1, GNB5, GOT1, GSN, HBD, HK1, HNRNPDL, HNRNPR, HSP90AA1, HSPA2, HSPB1, LDHB, MAG, MAOB, MAP1B, MAP2, MAP6, MAPK1, MBP, ME3, MSN, MT-ND4, NDUFA10, NDUFA7, NDUFA9, NDUFS1, NDUFS2, NDUFS8, NDUFV1, NFASC, NHERF1, NIPSNAP1, NNT, NSF, OXR1, PALM2AKAP2, PDHB, PITHD1, PKM, PLCB1, PLCD1, PLEC, PPP2R1A, PRDX6, PSAT1, PYGB, RAB3A, RPH3A, SDHA, SEPTIN5, SH3GL2, SIRT2, SLC25A12, SPTAN1, STXBP1, SYN1, SYNGAP1, SYNJ1, SYNPO, SYT1, TAGLN, TAGLN3, TLN1, TUBA1B, TUBAL3, TUBB, UQCRC1, UQCRC2, VCL, VGF, VIM, WDR11

Column: 41467_2020_17405_MOESM6_ESM.xlsx-Multiscale_BN_global_KDs-List_of_the_global_KDs_for_the_multiscale_BN
Caption: The GCN was comprised of 24,865 genes and 29 modules (Fig. 1b, Supplementary Data **3**)  Supplementary Data 3
Genes (550): ABL1, ACAA2, ACACB, ACADSB, ACBD7, ACIN1, ACP1, ACTN2, ADCY9, ADD3, ADH5, AFF4, AGPAT1, AHCTF1, AHNAK, AKT2, ALDOA, ALOX5, ANK2, ANXA1, ANXA2, ANXA5, AP2A1, AP2A2, AP2B1, AP2M1, APBA2, APBB1, ARF1, ARFRP1, ARHGAP44, ARHGAP5, ARHGDIA, ARHGEF11, ARHGEF12, ASL, ATCAY, ATF2, ATL3, ATM, ATP1A1, ATP1A3, ATP2A2, ATP2B2, ATP5F1A, ATP5F1B, ATP6V0A1, ATP6V0E2, ATP6V1A, ATP6V1B2, ATPSCKMT, AXIN1, B4GALNT1, BASP1, BCAS1, BEGAIN, BEX3, BEX4, BMPR1B, BMPR2, BNIP2, BPTF, BRSK1, BTBD7, CACNB1, CADPS, CALM2, CAMK2B, CAP2, CBFB, CBL, CBR1, CBX5, CCDC7, CCDC88A, CD44, CDK2AP1, CEPT1, CERS2, CERS4, CES2, CGREF1, CHORDC1, CHRNB2, CLIC4, CLSTN1, CLSTN3, CLTC, CMPK1, CMTM4, CNN3, CNOT4, CNP, COPG2, COX8A, CPNE3, CPOX, CPT1C, CREB5, CREBBP, CRYAB, CSNK1A1, CTBP1, CTNNA1, CTSD, CYBRD1, CYCS, CYFIP2, CYP51A1, DAG1, DCN, DDB1, DGKE, DGKQ, DLAT, DLG4, DMXL2, DNA2, DNAJA1, DNM1, DOCK2, DOCK3, DPP6, DPYSL2, DVL1, DYNC1H1, DYNC1I1, EBNA1BP2, EEF1A1, EHD3, EIF1AX, EIF2S1, EIF2S2, EIF3E, EIF4A2, EIF4E, EIF4G2, EIF4H, EIF5, EML6, ENPP2, EP300, EPB41L1, EPB41L3, EPCIP, EPM2A, EPS8, ERBB3, ERBIN, ESCO1, FAM131B, FCGR1A, FCGR2A, FCGR3A, FIBP, FKBP4, FLNA, FMR1, FNDC3A, FOS, FOXN3, FOXO1, FXR1, FZR1, GAB1, GABBR2, GADD45A, GADD45B, GALNS, GDI1, GFOD2, GJA1, GLO1, GLUD1, GLYCTK, GMNN, GMPPB, GNB2, GNB5, GNG12, GNG3, GOT1, GPR162, GRAMD1B, GRK2, GRM5, GSN, GSPT1, GUCY1B1, HBD, HCK, HCLS1, HEATR5A, HECW1, HHIP, HIBCH, HK1, HNRNPA1, HNRNPDL, HOMER1, HSD11B1L, HSP90AA1, HSPA2, HSPA4, HSPB1, HSPH1, ICA1, IDH3B, IGF1R, IL4R, IL6ST, ILRUN, IMMT, IMPA1, INA, INPP5E, INPPL1, IP6K1, IQGAP1, IRAK3, ITGB8, ITPR3, JAK3, JAM3, JMJD7-PLA2G4B, KAT2B, KCNA2, KCNA6, KCNB1, KCNN2, KDR, KIF3A, KLF3, KPNB1, LAMA5, LAMB2, LAP3, LATS1, LIMK1, LIMK2, LIMS1, LPCAT2, LRP6, LRRCC1, LUZP1, MADD, MAG, MAGED1, MAOB, MAP1A, MAP1B, MAP1LC3A, MAP2, MAP2K4, MAP3K1, MAP3K11, MAP3K7, MAPK12, MAPK8IP3, MAPK9, MAPRE3, MARF1, MAT2B, MATK, MAVS, MBP, MDH1, ME3, MED13, MEF2D, METTL4, MGAT3, MLF2, MLIP, MLLT3, MRPS21, MRPS6, MSN, MT-ND4, MTA3, MTHFD2, MTMR6, MTR, MYL12A, MYL6B, MYO6, NAA15, NADSYN1, NAPA, NARS1, NBEAL1, NCOR1, NDRG4, NDUFA10, NDUFA11, NDUFA13, NDUFA2, NDUFA7, NDUFA9, NDUFS1, NDUFV1, NEDD1, NEFL, NEMF, NFASC, NFATC4, NFIA, NHERF1, NIPSNAP1, NME1, NME2, NMNAT2, NMT1, NNT, NOXA1, NPNT, NRN1, NSF, NUP133, OAT, OAZ1, OSMR, OXCT1, P4HTM, PACSIN1, PAFAH1B1, PAFAH1B2, PAK1, PALM2AKAP2, PALS1, PAPOLA, PAQR3, PARVG, PCSK1, PDE1B, PDE1C, PDE4A, PDGFRB, PDHB, PDHX, PDK4, PDLIM5, PDS5A, PEBP1, PELI3, PGAM1, PI4KA, PIGN, PIK3C3, PIK3CA, PIK3CB, PIN1, PIP4K2A, PIP4K2B, PIP5K1C, PKM, PKN2, PLCB1, PLCB3, PLCD1, PLCD3, PLCE1, PLCG1, PLCG2, PLEC, PLXNA1, PLXNA4, PLXNB1, PLXNB2, PLXNB3, PMM2, PNP, PNPLA6, POLD1, POLR2B, POMGNT2, PPEF1, PPIP5K2, PPP1CB, PPP1CC, PPP1R12A, PPP2R1A, PPP2R2A, PPP2R5E, PPP3CB, PPP3R1, PRDX5, PRDX6, PREX1, PRICKLE1, PRKAA2, PRKACB, PRKCZ, PSAT1, PTDSS2, PTGES2, PTPA, PTPRN, PTS, PYCR3, PYGB, PYGL, RAB3A, RANBP2, RANGAP1, RAPGEF2, RAPGEF3, RARS1, RASSF8, RELA, REST, REV3L, RFTN2, RHOA, RICTOR, RIDA, RIMS1, RMND5A, RNPS1, ROCK1, RPH3A, RRM1, RUNX1T1, RUSF1, S100B, SCP2, SEC23A, SEC24B, SENP6, SEPTIN3, SEPTIN5, SESN1, SETD3, SEZ6L2, SGK1, SGMS2, SGPP1, SH3BP5L, SH3GL2, SIRT2, SLC12A5, SLC1A6, SLC25A3, SLC66A2, SLC6A17, SLC7A11, SMAD4, SMAD5, SMG5, SMPD3, SNX17, SNX27, SOCS3, SOCS4, SOS1, SOS2, SOWAHB, SPAG16, SPEN, SPR, SPTAN1, SPTBN1, SPTLC3, SRC, ST3GAL2, STAG1, STAT3, STAT4, STX1A, STX1B, STXBP1, SUCLA2, SUMO1, SUPT20H, SYN1, SYNGAP1, SYNJ1, SYNPO, SYT1, SYT12, SYT5, TAGLN, TAGLN3, TANC2, TBL1XR1, TBXAS1, TCP11L1, TEAD1, THAP2, TJP2, TLN1, TLN2, TLR4, TMA7, TMEM123, TMEM25, TMEM47, TNFRSF1A, TNRC6B, TPI1, TRPS1, TRUB2, TSC2, TUBA1A, TUBA1B, TUBAL3, TUBB, TUBB4A, TUG1, TUT4, TYK2, U2SURP, UBQLN2, UBXN6, UGCG, UGT8, UNC5A, UNC80, UPF1, UQCR11, UQCRC1, USP5, USP53, UTP18, VCL, VGF, VPS16, VPS4A, VWA8, WAC, WASL, WDR11, WDR37, WDR62, WWTR1, XPO1, YAP1, YBX3, YJEFN3, YWHAB, YWHAQ, YWHAZ, YY1, ZBED6, ZC3H11A, ZC3H12B, ZFX, ZFYVE16, ZHX1, ZNF710

Column: 41467_2020_17405_MOESM6_ESM.xlsx-Multiscale_BN_global_KDs-Unnamed_1
Caption: The GCN was comprised of 24,865 genes and 29 modules (Fig. 1b, Supplementary Data **3**)  Supplementary Data 3
Genes (462): ABL1, ACAA2, ACACB, ACADSB, ACBD7, ACIN1, ACP1, ADCY9, ADD3, ADH5, AFF4, AGPAT1, AHCTF1, AHNAK, AKT2, ALDOA, ALOX5, ANK2, AP2A2, AP2B1, AP2M1, APBA2, APBB1, ARF1, ARFRP1, ARHGAP44, ARHGAP5, ARHGDIA, ARHGEF11, ARHGEF12, ASL, ATCAY, ATF2, ATL3, ATM, ATP1A1, ATP1A3, ATP2B2, ATP6V0E2, ATPSCKMT, AXIN1, B4GALNT1, BEGAIN, BEX3, BEX4, BMPR1B, BMPR2, BNIP2, BPTF, BRSK1, BTBD7, CACNB1, CALM2, CAMK2B, CBFB, CBL, CBX5, CCDC7, CCDC88A, CDK2AP1, CEPT1, CERS2, CERS4, CES2, CGREF1, CHORDC1, CHRNB2, CLIC4, CLSTN1, CLSTN3, CLTC, CMPK1, CMTM4, CNN3, CNOT4, COPG2, COX8A, CPNE3, CPOX, CPT1C, CREB5, CREBBP, CSNK1A1, CTNNA1, CTSD, CYBRD1, CYCS, CYFIP2, CYP51A1, DAG1, DCN, DDB1, DGKE, DGKQ, DLAT, DNA2, DNAJA1, DNM1, DOCK2, DOCK3, DVL1, EBNA1BP2, EHD3, EIF1AX, EIF2S1, EIF2S2, EIF3E, EIF4A2, EIF4E, EIF4G2, EIF4H, EIF5, EML6, ENPP2, EP300, EPB41L1, EPCIP, EPM2A, EPS8, ERBB3, ERBIN, ESCO1, FAM131B, FCGR1A, FCGR2A, FCGR3A, FIBP, FKBP4, FLNA, FMR1, FNDC3A, FOS, FOXN3, FOXO1, FXR1, FZR1, GAB1, GABBR2, GADD45A, GADD45B, GALNS, GDI1, GFOD2, GLO1, GLUD1, GLYCTK, GMNN, GMPPB, GNB2, GNG12, GNG3, GPR162, GRAMD1B, GRK2, GRM5, GSPT1, GUCY1B1, HCK, HCLS1, HEATR5A, HECW1, HHIP, HIBCH, HNRNPA1, HSD11B1L, HSPA4, HSPH1, ICA1, IDH3B, IGF1R, IL4R, IL6ST, ILRUN, IMPA1, INPP5E, INPPL1, IP6K1, IQGAP1, IRAK3, ITGB8, ITPR3, JAK3, JAM3, JMJD7-PLA2G4B, KAT2B, KCNA2, KCNA6, KCNB1, KCNN2, KDR, KIF3A, KLF3, KMT2D, LAMA5, LAMB2, LAP3, LATS1, LIMK1, LIMK2, LIMS1, LPCAT2, LRP6, LRRCC1, LUZP1, MADD, MAGED1, MAP1LC3A, MAP2K4, MAP3K1, MAP3K11, MAP3K7, MAPK12, MAPK8IP3, MAPK9, MAPRE3, MARF1, MAT2B, MATK, MAVS, MDH1, MED13, MEF2D, METTL4, MGAT3, MLF2, MLIP, MLLT3, MRPS6, MTA3, MTHFD2, MTMR6, MTR, MYL12A, MYL6B, MYO6, NAA15, NADSYN1, NAPA, NARS1, NBEAL1, NCOR1, NDRG4, NDUFA11, NDUFA13, NDUFA2, NDUFV1, NEDD1, NEMF, NFATC4, NFIA, NME1, NME1-NME2, NMNAT2, NMT1, NOXA1, NPNT, NRN1, NUP133, OAT, OAZ1, OSMR, OXCT1, P4HTM, PAFAH1B1, PAFAH1B2, PAK1, PALS1, PAPOLA, PAQR3, PARVG, PCSK1, PDE1B, PDE1C, PDE4A, PDGFRB, PDHX, PDK4, PDLIM5, PDS5A, PEBP1, PELI3, PGAM1, PI4KA, PIGN, PIK3C3, PIK3CA, PIK3CB, PIN1, PIP4K2A, PIP5K1C, PKM, PKN2, PLCB1, PLCB3, PLCD3, PLCE1, PLCG1, PLCG2, PLXNA1, PLXNA4, PLXNB1, PLXNB2, PLXNB3, PMM2, PNP, PNPLA6, POLD1, POLR2B, POMGNT2, PPEF1, PPIP5K2, PPP1CB, PPP1CC, PPP1R12A, PPP2R1A, PPP2R2A, PPP2R5E, PPP3CB, PPP3R1, PRDX5, PREX1, PRICKLE1, PRKAA2, PRKACB, PRKCZ, PTDSS2, PTGES2, PTPA, PTPRN, PTS, PYCR3, PYGL, RANBP2, RANGAP1, RAPGEF2, RAPGEF3, RARS1, RASSF8, RELA, REST, REV3L, RFTN2, RHOA, RICTOR, RIDA, RIMS1, RMND5A, RNPS1, ROCK1, RRM1, RUNX1T1, RUSF1, S100B, SCP2, SEC23A, SEC24B, SENP6, SEPTIN3, SESN1, SETD3, SEZ6L2, SGK1, SGMS2, SGPP1, SH3BP5L, SLC12A5, SLC1A6, SLC25A3, SLC66A2, SLC6A17, SLC7A11, SMAD4, SMAD5, SMG5, SMIM10L2A, SMIM10L2B, SMPD3, SNX17, SNX27, SOCS3, SOCS4, SOS1, SOS2, SOWAHB, SPAG16, SPEN, SPR, SPTLC3, SRC, ST3GAL2, STAG1, STAT3, STAT4, STX1A, STX1B, STXBP1, SUCLA2, SUMO1, SUPT20H, SYNJ1, SYT12, SYT5, TANC2, TBL1XR1, TBXAS1, TCP11L1, TEAD1, THAP2, TJP2, TLN1, TLN2, TLR4, TMA7, TMEM123, TMEM25, TMEM47, TNFRSF1A, TNRC6B, TPI1, TRPS1, TRUB2, TSC2, TUBA1A, TUBB4A, TUG1, TUT4, TYK2, U2SURP, UBQLN2, UBXN6, UGCG, UGT8, UNC5A, UNC80, UPF1, UQCR11, USP5, USP53, UTP18, VGF, VPS16, VPS4A, VWA8, WAC, WASL, WDR37, WDR62, WWTR1, XPO1, YAP1, YBX3, YWHAB, YWHAQ, YWHAZ, YY1, ZBED6, ZC3H11A, ZC3H12B, ZFX, ZFYVE16, ZHX1, ZNF710
